Paper: PMC8769647
Source: Rummagene, which extracts columns of genes from supplementary tables. Genes are given as human symbols even where the study used another organism, and not in the table's order.

Column: elife-67846.nxml--Unnamed_0
Genes (6): C2, RPS5, C3, C4A, C5, PSMD1
